Paper: PMC3766266 (part 101 of 105)
Gene lists read by software from the paper's tables and supplementary files (Rummagene). Names were converted to human gene symbols, whatever the organism studied; row order is not kept.

Column: 1476-4598-12-70-S6.xlsx-c2_all_v3_1_symbols_7ARACNE_FAe-Unnamed_926
Genes (33): ACER2, AKT3, CARNMT1, CDCA7L, CERT1, CIMIP5, CSF1, DNAH2, DYNC1I2, EFEMP2, FAM76A, FUT4, GAD2, GRPEL1, GTF2A2, GTF2E2, H2BC21, KALRN, KIAA1586, KLK10, LACTB, MRPS30, NOP2, OXTR, PAXIP1, PIP5K1B, PNN, POM121, PWP2, SNX7, SOX14, STRN, TBL1XR1

Column: 1476-4598-12-70-S6.xlsx-c2_all_v3_1_symbols_7ARACNE_FAe-Unnamed_927
Genes (34): ADAMTS19, ADGRL3, AHSA1, ALX3, ATP10D, BRS3, CAPN2, CCDC40, CD99L2, CYLD, FANCF, FOXO3, GBA1, GRIK3, HOXA3, HOXC13, IGLON5, MAML1, MMP23B, MRC2, NLRX1, PHB2, RBM28, RCL1, SLC2A13, SLC6A2, SOX10, TMCO1, TMEM126A, TOR1AIP1, TRIB2, UQCRQ, ZNF107, ZNF577

Column: 1476-4598-12-70-S6.xlsx-c2_all_v3_1_symbols_7ARACNE_FAe-Unnamed_928
Genes (31): AFDN, ASAP2, ASMT, B3GNT7, B4GALNT1, CARHSP1, CDC20, DAD1, FLAD1, FMOD, FOXF1, H4C2, IER5, NIPSNAP3B, NR2F2, NUDT21, RASSF10, RNF128, RPL5, SLC12A9, SRPX2, STXBP1, TBC1D2B, TFPT, TIMM10, ULBP1, WNT7A, XPO4, YWHAH, ZMYM2, ZNF350

Column: 1476-4598-12-70-S6.xlsx-c2_all_v3_1_symbols_7ARACNE_FAe-Unnamed_929
Genes (33): CACNA1G, CASP1, CDC27, CDKN2D, CFHR1, COL4A6, CUL4A, DPAGT1, DRC1, GAB1, HAND2, IL1R1, JAM2, MAFG, NCBP1, PIK3IP1, PPIF, RAP2B, RIPK3, SEPTIN10, SIGLEC7, SLC19A1, SLC6A6, SPICE1, SSRP1, TCAF1, TOMM5, UTP18, WDR26, YKT6, ZBBX, ZBTB24, ZNF615

Column: 1476-4598-12-70-S6.xlsx-c2_all_v3_1_symbols_7ARACNE_FAe-Unnamed_930
Genes (34): ALPL, ATP6V0A1, CDC34, COX6B2, DNAAF6, DPYSL5, ENO1, ENPP1, GFM1, H2AC13, HOXA4, ISG15, LIMK2, LINGO1, LYRM1, NARS2, OXCT1, P4HA1, PDLIM2, PPM1D, PRDX3, PSMD8, PXDN, RAB9B, RIMBP2, RIPK1, RNASE1, SMAD7, SRSF11, TBL1X, TM9SF3, TRIM28, UBE2G1, ZNF432

Column: 1476-4598-12-70-S6.xlsx-c2_all_v3_1_symbols_7ARACNE_FAe-Unnamed_931
Genes (34): BBS9, BLCAP, CCN1, CD33, CNGA3, COX5A, CTSS, DALRD3, DDIT4, DGKI, DHRS11, DNMT3A, EFEMP2, EIF2B1, EMILIN1, ENO2, EPM2AIP1, FUCA1, GALNT8, HOXB6, HS3ST4, KTN1, MEIOB, NDRG4, NUP153, OR8K3, SEMA5A, SHISA6, SNU13, SUPT5H, TRIT1, WASF1, ZNF616, ZNF768

Column: 1476-4598-12-70-S6.xlsx-c2_all_v3_1_symbols_7ARACNE_FAe-Unnamed_932
Genes (31): ALDH1L1, ATP6V1G1, CDK5, CETN3, DZANK1, FBXW2, FGF9, HMOX1, IARS2, IKZF3, IPO7, KIAA2013, MARCHF2, MID1, NR1D1, NR2C1, NSMAF, PCDH7, PFN1, PPP2R1A, RBM38, RBX1, RNF128, RNF130, RPRM, SOX1, SURF1, TMEM70, TPR, ZCRB1, ZNF83

Column: 1476-4598-12-70-S6.xlsx-c2_all_v3_1_symbols_7ARACNE_FAe-Unnamed_933
Genes (32): AMPD3, BRAF, CDC42, CNGA3, CNTNAP2, CREB3L4, DRD5, DUSP6, EML6, GGNBP2, IDH3B, IGL, ITGAL, KCTD10, KLF10, MLKL, NAP1L4, NINJ1, PAPSS2, POU2AF1, PPP1R13B, PSMG1, RAD1, RDH13, RNF19A, RNGTT, RREB1, RSPO3, TRADD, TRIM15, ZNF32, ZNF611

Column: 1476-4598-12-70-S6.xlsx-c2_all_v3_1_symbols_7ARACNE_FAe-Unnamed_934
Genes (32): BAZ2B, CACNA1G, CAD, CALU, CAMTA1, CD37, CDH1, COPB2, CTRC, DARS1, EIF4A3, ENTPD7, ERICH3, GBP7, GCSH, IK, ITGB7, MT3, PIGZ, PLEKHB2, PXMP4, RNFT1, SLC25A13, SLC60A2, SPOP, STAT2, TAF9, TIMP4, TMSB10, VAX2, ZNF365, ZNF600

Column: 1476-4598-12-70-S6.xlsx-c2_all_v3_1_symbols_7ARACNE_FAe-Unnamed_935
Genes (33): ACOT2, ADGRV1, ADH1C, AKR7A2, ANKLE1, ANKRD53, AQP3, ATIC, CCDC137, CLSTN2, DCUN1D1, DEK, EIF4E, EVL, GPAM, IFI27, JMJD1C, KLHL24, LHX3, LRIG3, LZTR1, MRPL1, RUNX1T1, SLAMF1, SLC29A2, SLC6A3, SPDYE3, SYNE1, TERF1, TMEM108, TRAFD1, WIPF1, ZNF28

Column: 1476-4598-12-70-S6.xlsx-c2_all_v3_1_symbols_7ARACNE_FAe-Unnamed_936
Genes (32): ANXA2, APBB1IP, BCS1L, CYP2A6, EDN3, EIF4H, FBRS, GSTO1, HINT1, HRK, IDH1, IFI44, IMPA2, KLF7, LAT2, LONP2, LTV1, MAD2L1BP, MAP7D2, MARCHF4, MARCKSL1, MMP12, MRTO4, NOL10, NRIP3, PRDX1, PRKAR2A, PSMC3, RBP2, SMC3, TET3, TMC4

Column: 1476-4598-12-70-S6.xlsx-c2_all_v3_1_symbols_7ARACNE_FAe-Unnamed_937
Genes (33): ANGPTL4, CRTC2, CYP51A1, ELOA, ETV3, FAM43B, FAM78A, FBXO28, FSTL3, FZD10, GCH1, HS3ST3B1, MBNL1, MESP1, MUS81, NME1, OSBPL6, PARP2, PCNP, PIGT, PINK1, PLAUR, SIRAL2, SLC27A3, STMN3, TLX2, TMEM150B, TSPAN3, TXLNA, UBALD2, UQCC3, XRCC1, ZNF37A

Column: 1476-4598-12-70-S6.xlsx-c2_all_v3_1_symbols_7ARACNE_FAe-Unnamed_938
Genes (32): AATF, ACOX3, ADH1C, ADRA2C, AKIRIN2, CACHD1, CISD1, DMAC2, DNAH6, DNTT, ETS2, EXOSC5, FCGR2A, INHBB, IRX4, LXN, NUDT1, OMP, ORM1, PHF11, PIGW, PODN, SMARCA5, SNRPF, STXBP6, SYN2, TLR4, TMEM170A, UHRF1, USP42, ZNF416, ZNF850

Column: 1476-4598-12-70-S6.xlsx-c2_all_v3_1_symbols_7ARACNE_FAe-Unnamed_939
Genes (33): BCAS4, CD44, CDKN3, CEBPZ, DCTN6, DNAH12, DNMT3B, F11R, FN1, GAGE6, GNS, GRSF1, KCTD10, KHNYN, KLHL4, MBD6, MFSD6, NDUFB3, OGA, PEX14, PRF1, RNF144A, SAP30BP, SLC25A33, SMYD1, STK25, TMEM59L, TP53TG5, TRA2A, TRH, UAP1, UBE2C, ZFHX3

Column: 1476-4598-12-70-S6.xlsx-c2_all_v3_1_symbols_7ARACNE_FAe-Unnamed_940
Genes (33): ADORA2A, ARID5A, ARL4C, CAMKK2, CAPZB, CHST7, CUL4A, CYP2F1, DGAT1, ENOSF1, GRK5, ID2, ITM2B, ITPR1, KCNE1, KCNK2, MAT1A, MEFV, NFATC3, NSUN3, OSTC, PMEL, REL, RGS19, RGS5, RWDD2B, SERPINB1, SLC10A4, SORCS1, TMED3, UBA52, WNT6, ZNF644

Column: 1476-4598-12-70-S6.xlsx-c2_all_v3_1_symbols_7ARACNE_FAe-Unnamed_941
Genes (33): ABCC10, ANKEF1, ARHGAP11A, ATIC, BID, CCNG2, COX7B2, CWH43, FBXO2, FNDC3B, GBP3, ITK, MANBA, MTFR1, NMS, OTOP3, PAK6, PPIC, PRKDC, PSD2, PSMD12, RPP25, SORD, SPAG7, SSBP3, STAT6, TARDBP, TASP1, TIMM44, TRAP1, VEZF1, WWTR1, ZNF512

Column: 1476-4598-12-70-S6.xlsx-c2_all_v3_1_symbols_7ARACNE_FAe-Unnamed_942
Genes (32): ACOT9, ACOXL, AP4S1, ATAD2B, BCAP31, CDK11B, CPSF7, DCAF13, EXOC4, IFI16, IFNGR1, LAPTM5, LBX1, MTERF1, MYNN, NRGN, OSTM1, PHACTR2, PSAT1, RHOB, ROBO1, SMYD3, SOBP, SPDYA, STAT5B, TBXAS1, TCF20, THUMPD1, TLX1, UBE3B, VAV1, VAX1

Column: 1476-4598-12-70-S6.xlsx-c2_all_v3_1_symbols_7ARACNE_FAe-Unnamed_943
Genes (31): ACADM, AGPAT4, AQP2, ATOH1, CLIP4, CTR9, DLD, ECEL1, ELOF1, EXOC6, FBXO43, FOXQ1, HDHD2, KLF4, PLVAP, PMF1, POLR1B, PRKAB2, PSMD4, RAB36, RNF115, RNFT1, SEMA5A, SENP2, SNTG2, SON, STING1, TMEM69, USP37, ZPBP, ZWILCH

Column: 1476-4598-12-70-S6.xlsx-c2_all_v3_1_symbols_7ARACNE_FAe-Unnamed_944
Genes (32): ACSL4, AHCYL1, AMOT, APBB2, CARTPT, CCDC167, CLMN, CYP2S1, DENND1A, DOCK10, FAXDC2, FRRS1, GCAT, IL37, LZTR1, MAGOH, MAP7D2, NFKB1, PAICS, PDK2, PROSER2, SACS, SBK1, SIX6, STK32B, TCL1A, TIMM10, TOMM22, USP36, VPS72, YPEL5, ZDHHC12

Column: 1476-4598-12-70-S6.xlsx-c2_all_v3_1_symbols_7ARACNE_FAe-Unnamed_945
Genes (31): BRCA2, C1QL2, CDC42SE1, DEGS1, DIO3, ERFE, FBXO4, FHL1, FIS1, FOXO3, GABRD, GSTM2, H2AC25, IL38, KCND3, LGALS3BP, LRAT, MED7, NRIP1, PARN, PDCD4, PSMB2, ROBO3, SEC22C, SMC1A, TRA2B, TUBA8, TYMS, UVRAG, ZNF398, ZNF438

Column: 1476-4598-12-70-S6.xlsx-c2_all_v3_1_symbols_7ARACNE_FAe-Unnamed_946
Genes (31): C2orf81, CCR3, CFAP276, DLGAP5, FAM204A, FOXD4L1, GRINA, KRT23, LACTB, LRRFIP1, MEN1, MFNG, NCBP2, NEDD4, NKAP, NT5DC1, PNISR, PPIA, PPIF, PPM1B, PTGIS, RNF14, RPL21, SCD, SDHC, SFRP4, SRPRB, THBS4, VGF, XRCC1, ZW10

Column: 1476-4598-12-70-S6.xlsx-c2_all_v3_1_symbols_7ARACNE_FAe-Unnamed_947
Genes (31): ACBD5, ADAM2, ADSS1, ANAPC7, ATXN7, DKK1, DMAC1, EYA1, FMNL2, GET1, GINS2, GIPC2, HOXA6, MAD1L1, NIPSNAP3A, OSBPL7, PANK3, PLPPR1, PPP1R3F, PREP, PRKCE, RAB8A, RBMX, SAMD9L, SIGMAR1, SLC30A1, SNRPE, ST6GALNAC4, SYNE3, TBX5, WDFY3

Column: 1476-4598-12-70-S6.xlsx-c2_all_v3_1_symbols_7ARACNE_FAe-Unnamed_948
Genes (32): ASAH2, ATF5, BRD7, COL16A1, DPP10, FAM149B1, FIBP, GHITM, GTPBP4, HSP90AB1, LDHB, NFIX, OBSL1, OMG, P2RX6, PDGFD, POLR3C, PPP1R21, PRICKLE1, PYCARD, RAB31, RAD54L, RGL1, ROBO3, S100P, SERPINB5, SIX6, SNRNP48, SRPK1, THSD1, TMEM62, VTN

Column: 1476-4598-12-70-S6.xlsx-c2_all_v3_1_symbols_7ARACNE_FAe-Unnamed_949
Genes (32): ADH1C, AKR1C3, ASF1A, BECN1, BST1, CFAP184, CPSF6, CRYBA2, CYB561, EOMES, GPR161, KRI1, LDHB, LRRC27, MRPL49, MYO7B, NFE2L1, NIP7, NRXN3, POLR3E, PPP1CC, PSD4, PSMF1, REL, RRM2, RSL1D1, SLC39A9, SPARCL1, SYNRG, TMEM132E, TOP1, TUBA4A

Column: 1476-4598-12-70-S6.xlsx-c2_all_v3_1_symbols_7ARACNE_FAe-Unnamed_950
Genes (31): AK3, ALOX5, ATF3, CASD1, CCL14, CDC42SE2, CEP78, CES3, CFAP263, CHRM1, CYP1A1, ERN1, HIVEP2, INHBA, IQGAP2, IRF7, ITGA5, KCNH2, KIF20B, LGALSL, MARCHF8, MGAT5B, NR2F6, PCF11, PDGFC, PDPK1, POTEE, PTPRG, ST7L, TBCA, WBP11

Column: 1476-4598-12-70-S6.xlsx-c2_all_v3_1_symbols_7ARACNE_FAe-Unnamed_951
Genes (30): ARAF, CCDC69, CEP68, COLEC12, DACT2, DESI2, DNAJC2, EDC4, ENKD1, GAS6, HLX, HNRNPH2, HSD17B12, IFRD2, KIF20B, MAL, MANEA, MGA, MLEC, MTMR9, NANS, PKMYT1, PSD2, RBM8A, SLC16A14, STK17B, SYTL2, VASN, WDR83, YWHAB

Column: 1476-4598-12-70-S6.xlsx-c2_all_v3_1_symbols_7ARACNE_FAe-Unnamed_952
Genes (30): ANKRD61, ATP5F1A, BRINP3, BRWD1, CACYBP, CCDC148, CSNK2A1, ERN1, FOXE1, GLRX, GOT2, HOXA9, IFRD2, LNPEP, MEIS1, MIDEAS, NTF4, PPFIBP1, RALGDS, RFC4, SMTNL2, SORCS2, SRF, ST6GAL2, TEC, TFDP1, TNFAIP6, TNFRSF21, USP19, ZKSCAN8

Column: 1476-4598-12-70-S6.xlsx-c2_all_v3_1_symbols_7ARACNE_FAe-Unnamed_953
Genes (30): ACTR2, CCT3, CHRNB1, COL4A4, CTPS2, CYP51A1, EHD2, FBXL7, GAMT, INSL6, IRF5, JUN, KCNJ3, KIF20A, LRRC49, MATN3, MBIP, NBPF11, NHERF1, NSMAF, PARD6B, PGM5, PTGES3, RPS6KA5, TCOF1, TFAP4, TMEM147, VPS35L, WBP1, WBP11

Column: 1476-4598-12-70-S6.xlsx-c2_all_v3_1_symbols_7ARACNE_FAe-Unnamed_954
Genes (31): ABCC5, ACTR2, APC, ATG9B, CDC6, CDKN2C, CEP83, CMC1, CMTM6, COMMD1, CYP2C19, DCTPP1, DESI1, DNAJC12, FBN1, GCNT3, GMEB1, GTPBP1, HK2, IVL, LDB1, LMBRD1, NLE1, NRAS, PCOLCE2, PLOD2, PTPRU, SLC16A5, TBR1, TGFBR3, VPS45

Column: 1476-4598-12-70-S6.xlsx-c2_all_v3_1_symbols_7ARACNE_FAe-Unnamed_955
Genes (30): AQP11, ATP11B, AXIN2, CACYBP, CLSTN2, CNTNAP1, CSRNP3, DCHS2, EIF2S2, FLOT1, HS6ST3, ILF3, KLF12, MAP3K11, MCEE, MINDY3, MSX1, MTR, NAT10, PLD6, RANBP10, SETD6, SLC6A14, SMNDC1, TBXAS1, TLE5, TMEM69, TRIL, ZNF420, ZNF804A

Column: 1476-4598-12-70-S6.xlsx-c2_all_v3_1_symbols_7ARACNE_FAe-Unnamed_956
Genes (29): ARPP19, CCL5, COX5A, CTDSPL2, CWC25, GTPBP1, H2AC13, H4C2, HOXD13, KDM3A, KDR, KIF23, LTK, MYH15, NPPB, NUSAP1, RBFOX2, SCUBE3, SENP3, SFRP2, SIDT1, SLC1A6, SLC35A3, SNRPN, THAP1, TINF2, TMEM165, TMEM254, TRAPPC3

Column: 1476-4598-12-70-S6.xlsx-c2_all_v3_1_symbols_7ARACNE_FAe-Unnamed_957
Genes (31): ABCC1, ARPC1B, BCR, C2orf15, CNOT9, CYP2J2, EIF4ENIF1, ERAP1, FAM174C, FKBP5, FOXD3, GMEB2, H4C8, HOXD12, HSPA4, LSR, NACAD, P2RY2, PMP22, POLR3C, PSMB7, RIMS4, SECISBP2, SIRPA, SLC12A3, TACC2, THRA, TMEM184B, WFDC5, WWTR1, ZNF445

Column: 1476-4598-12-70-S6.xlsx-c2_all_v3_1_symbols_7ARACNE_FAe-Unnamed_958
Genes (28): ANKRD12, ANKRD53, ARMC10, CAMK2B, CLEC4G, COL27A1, CRY1, CSPG5, CWC27, CXCL2, CYP2E1, DDI2, MAG, MAP3K3, MCM2, NDUFC1, PDE6D, POLR2G, RILPL2, ROM1, RPL31, SLC13A3, TBL3, TPM1, UBA6, YOD1, ZNF112, ZNF804A

Column: 1476-4598-12-70-S6.xlsx-c2_all_v3_1_symbols_7ARACNE_FAe-Unnamed_959
Genes (30): AKR1A1, ATP6V0A2, BCL2L11, CRLF1, DHRS3, FSIP2, FYCO1, GART, GM2A, GPAM, GPHRA, HEY1, HOXC4, HPCA, IGF1, JADE1, KCNIP3, RIN3, RRP1B, SERPINB2, SLC15A3, SLC1A2, SLK, SPPL2A, TMED4, TMEM50A, TRMT2A, UBE2E3, VPS11, ZIC1

Column: 1476-4598-12-70-S6.xlsx-c2_all_v3_1_symbols_7ARACNE_FAe-Unnamed_960
Genes (28): ADCY7, ALX1, ATP6V0E2, CDC25C, CLCN3, COL3A1, DNAJB4, EIPR1, GDI2, HSPB2, IRAK1, MAP3K5, NECAP1, ORC6, PPP2R5D, PSMD7, SCMH1, SLC11A2, SLC12A7, SLC17A7, SYT6, TADA3, TARS1, TMEM87B, TTC36, WFDC3, XPO1, ZNF174

Column: 1476-4598-12-70-S6.xlsx-c2_all_v3_1_symbols_7ARACNE_FAe-Unnamed_961
Genes (29): ABHD13, ALKBH2, ANO1, CCDC178, CERS2, ECEL1, HHIP, HSPB1, KCNC4, KISS1R, L3MBTL1, LSM5, MAPRE2, MRPL18, NMI, POLR3B, RAB2B, RABEP1, SCARB2, SLC1A2, SLC39A10, TAF9, TGFB3, TNPO3, TOB2, TTLL10, TUBB, UVRAG, ZNF302

Column: 1476-4598-12-70-S6.xlsx-c2_all_v3_1_symbols_7ARACNE_FAe-Unnamed_962
Genes (30): ACADSB, CDA, CPSF1, EHHADH, EIF2B1, ICOS, IDH1, KANK1, KNDC1, KRT18, MAT2B, METRNL, MRPL51, NAP1L1, PHGDH, PPP1CC, RAB2A, SEC14L3, SERTAD4, SH2D1A, SIRT6, SLC12A4, SNRPB, SNX12, STEAP3, STX2, THBS2, TPD52L1, UBR5, ZNF436

Column: 1476-4598-12-70-S6.xlsx-c2_all_v3_1_symbols_7ARACNE_FAe-Unnamed_963
Genes (28): ANXA2, C17orf75, CCL5, CHIC2, COL5A2, ECM1, EEF1D, GART, GRAMD1C, GRB10, KAT6A, KCTD3, LBR, MAP3K7, MARVELD2, MGLL, OCA2, PIGW, PIWIL1, PRMT3, PSMG2, PYGM, R3HCC1, RASSF5, SIX2, SYT6, TCFL5, VSIG10

Column: 1476-4598-12-70-S6.xlsx-c2_all_v3_1_symbols_7ARACNE_FAe-Unnamed_964
Genes (29): ASMTL, B4GALT6, C1QTNF1, CFAP96, CNTNAP5, CTU1, EVI2A, FDXR, GALNT2, HNRNPA1, HOXA10, IL18, KCNAB1, KCTD18, NOLC1, NUP160, PLAGL1, POLR3F, PTHLH, RAD18, RPS18, SLC25A28, SOX12, TNFRSF21, TRNP1, UBE2J2, UNC80, USP48, ZFHX3

Column: 1476-4598-12-70-S6.xlsx-c2_all_v3_1_symbols_7ARACNE_FAe-Unnamed_965
Genes (29): ACBD6, ACP3, ALG14, ARAP3, ARHGAP10, CADM2, CCNT2, CLDN10, EIF2S1, ENPP2, GABPB2, GLI4, H2BC12, KDM5A, NCF4, NDUFB5, NEK2, NLRX1, PDXK, PLA2G6, PLEKHJ1, SORCS1, SSB, STAC2, STK24, TENT5C, THBS1, UROD, ZNF680

Column: 1476-4598-12-70-S6.xlsx-c2_all_v3_1_symbols_7ARACNE_FAe-Unnamed_966
Genes (27): ACOT2, ATAD2, CACNG3, CDK5R2, CPT1C, DRAXIN, EP400, GORASP1, HPDL, ING1, IRF8, LONRF3, MICA, MMP3, NBPF11, ONECUT2, PPP1R14B, REG1A, RSPO1, SESN2, SHARPIN, SOX4, SS18, TRIM10, UCHL1, VTI1A, WDR1

Column: 1476-4598-12-70-S6.xlsx-c2_all_v3_1_symbols_7ARACNE_FAe-Unnamed_967
Genes (27): ATP5F1E, C12orf57, CD247, CERS2, CES4A, CSTB, DLX4, FBRS, GPR146, GPRC5C, HSD17B1, ICMT, IL9, KCNJ10, KPNA2, MAP4, MRPL15, MTHFD2, NR4A2, PCYOX1, PSME4, PTPRU, RFC1, SPOPL, TMPO, UBE2D3, YRDC

Column: 1476-4598-12-70-S6.xlsx-c2_all_v3_1_symbols_7ARACNE_FAe-Unnamed_968
Genes (30): ABCA7, AHNAK, ALDH1B1, ANKRD28, BOD1, CAPN3, CLN3, DNAH2, DRD2, EFHD1, F8, FECH, GJD2, HAUS3, HMG20A, KYNU, MATR3, NCLN, POU4F1, PVALB, RHOBTB2, RUNX2, SCUBE3, SDR39U1, SEC13, SEMA3B, TAPBP, TRA, TUBA8, UBA2

Column: 1476-4598-12-70-S6.xlsx-c2_all_v3_1_symbols_7ARACNE_FAe-Unnamed_969
Genes (30): ATG16L1, BAZ2B, BTN2A1, CDH13, CHRDL2, CIAO2A, DCAF5, DDX39A, GLIPR1, IFT46, LY6D, LZIC, MACROD2, MBD5, MCM2, ME2, MRPL11, NR4A3, P4HA3, PCDHB16, PHGDH, PLPP4, PNMA2, RNPS1, S100A10, SLC51A, UBXN10, WNT16, ZNF841, ZNRD2

Column: 1476-4598-12-70-S6.xlsx-c2_all_v3_1_symbols_7ARACNE_FAe-Unnamed_970
Genes (28): CCDC148, CCNB1, CDH5, CNNM2, COX7C, DLEC1, DLX3, EDEM2, FZD2, GRAMD1B, HMGA2, LEO1, LHX6, LRRFIP1, MAEA, MFAP3L, MPDZ, NEFH, PRNP, PSMD4, RBM39, RFC4, RHOH, RHOQ, TAMM41, TM2D1, TTC9C, ZNF266

Column: 1476-4598-12-70-S6.xlsx-c2_all_v3_1_symbols_7ARACNE_FAe-Unnamed_971
Genes (28): ATP2B1, CHRNA6, CPLX2, CRH, EPGN, FGFR4, FOSB, FOXD3, FOXL2, GNAI3, GNG12, GPATCH2, GRB2, LARP4B, LCORL, MAT2A, MDGA1, MIER1, MRPL57, NFIA, NTHL1, ORC5, RGS14, RPS13, SLC25A13, TANK, TP53I3, ZNF440

Column: 1476-4598-12-70-S6.xlsx-c2_all_v3_1_symbols_7ARACNE_FAe-Unnamed_972
Genes (30): ABHD10, CDK2, CHCHD7, CHSY1, CRHR1, DHCR24, ESAM, FGFRL1, FUBP1, GAD1, H2AC4, HDLBP, ID2, MSRB1, MTFMT, NAXE, P4HA1, PLCG2, PRMT8, PRPSAP1, PSMB2, REC8, SFPQ, SLC71A2, SNRPA1, SRPX, TBX15, TMEM150A, TSC22D4, YBX3

Column: 1476-4598-12-70-S6.xlsx-c2_all_v3_1_symbols_7ARACNE_FAe-Unnamed_973
Genes (29): ASCL4, CETN2, CNN3, COL1A1, COL4A1, CROCC, CYBRD1, DDX52, ELF4, FGL2, FRAS1, HOXC5, KCNE3, KIF1B, MAP2K3, MAP3K1, MAP7D2, MPEG1, NAPSA, NEU4, PEX19, POLR1E, RAB18, SAE1, SLC25A19, STX16, TBC1D22A, TFF3, ZNF136

Column: 1476-4598-12-70-S6.xlsx-c2_all_v3_1_symbols_7ARACNE_FAe-Unnamed_974
Genes (27): AKT1, ALKAL2, AXL, CCDC6, DUSP19, EBP, EIF1, GDA, GPR180, GUCY2C, GYPC, IGF2, INIP, IRAK2, LRRC58, MCL1, MUC5AC, NFX1, PPP1R3B, PRKG1, RAP1GDS1, SLCO1C1, SPRED1, TPRKB, TRIM27, ZNF354A, ZRANB1

Column: 1476-4598-12-70-S6.xlsx-c2_all_v3_1_symbols_7ARACNE_FAe-Unnamed_975
Genes (28): ARVCF, ASPM, ATG12, BRINP2, BSG, CFTR, CHMP3, CYTIP, ESD, FAM171B, FNTB, GABRG3, GCLC, HEPH, ILF2, KLHL29, KLKB1, METTL5, MXRA7, NKX2-3, PHF20L1, PSME4, SAR1B, SINHCAF, SLC16A12, SLC30A10, THAP10, TM2D1

Column: 1476-4598-12-70-S6.xlsx-c2_all_v3_1_symbols_7ARACNE_FAe-Unnamed_976
Genes (29): AMZ2, ARPC5, CHEK2, DAPK2, DBP, DEFB1, DMRT3, DNAJC8, EEA1, HMOX1, INPP1, MAGOH, MGST1, MINAR1, MINDY1, MRPL12, NTSR2, OCEL1, PTPRH, RAB14, RTN3, SGO1, SLIT2, TPI1, VSX2, XAF1, ZBED4, ZC3H15, ZNF7

Column: 1476-4598-12-70-S6.xlsx-c2_all_v3_1_symbols_7ARACNE_FAe-Unnamed_977
Genes (28): AKAP12, APBA1, ARHGDIA, BIRC3, CAMK2N2, CFLAR, DOCK4, DUOX1, E2F1, EIF4H, H2AZ1, HSD11B2, IGFBP4, MYBPC1, NBN, NRP2, PLK4, POLR2A, PTEN, SATB2, SLC27A2, SOX13, TCF15, TCF20, TMPO, WFDC3, ZMAT3, ZNF273

Column: 1476-4598-12-70-S6.xlsx-c2_all_v3_1_symbols_7ARACNE_FAe-Unnamed_978
Genes (29): ACSS1, AQP5, BFAR, CASP10, CDH7, COG1, CXCL1, DNMT3A, EVI2A, FAM241A, H3C10, KANSL2, KCNK12, LYSMD1, MAFF, POFUT4, PSMA1, RALGPS1, SIM2, SLC25A30, SLC4A4, SLC5A3, TM2D3, TOE1, TUBGCP3, TXLNG, UBE2Q1, VRK3, YME1L1

Column: 1476-4598-12-70-S6.xlsx-c2_all_v3_1_symbols_7ARACNE_FAe-Unnamed_979
Genes (29): ADGRL3, AKT3, BTG2, CA2, CHRNA5, CIB4, COQ5, DET1, DUSP9, EED, GBE1, GLRX3, GPR12, IFITM2, IFT140, IGFBP2, MNDA, NBEAL1, PCDH17, PSME2, SAMSN1, SFXN3, SLC7A6, SLC8A3, SPON2, SSTR1, ST6GALNAC5, STT3B, TROAP

Column: 1476-4598-12-70-S6.xlsx-c2_all_v3_1_symbols_7ARACNE_FAe-Unnamed_980
Genes (28): B3GALNT2, BRIP1, CD3G, CIART, CKB, CREB1, DSCAML1, GNAZ, HMGN1, HNRNPA3, HTR2A, IRS4, MED4, MSH2, NCF2, NCF4, PBDC1, PMPCA, PREB, RGL2, RPL22, SEMA4G, SHH, SHMT1, TAP1, TBXT, TPCN1, UHMK1

Column: 1476-4598-12-70-S6.xlsx-c2_all_v3_1_symbols_7ARACNE_FAe-Unnamed_981
Genes (29): ABL2, ARL11, CFAP90, DRG1, HAUS7, HINT1, HTR2C, INTS13, ITGA4, KNSTRN, LACC1, MAP2, MED23, NEURL1, NT5C2, PRPF8, PRUNE1, PTPRN2, RBBP7, STAT5A, SUSD6, TBCB, TBP, TFAM, TGS1, TMOD2, TROAP, UCN, ZNF185

Column: 1476-4598-12-70-S6.xlsx-c2_all_v3_1_symbols_7ARACNE_FAe-Unnamed_982
Genes (28): BTK, C1QTNF5, DRAM1, DUSP16, FSAF1, GORASP2, HNRNPK, HSPA4L, KIFAP3, MIA3, NAA38, PAX2, PAXIP1, RBMS2, RERE, RESP18, ROR1, RRM2B, RSPH9, RUNX1T1, SIM2, SLC22A4, STK11IP, TCF7L2, TTC36, UNC80, VPS13C, WRN

Column: 1476-4598-12-70-S6.xlsx-c2_all_v3_1_symbols_7ARACNE_FAe-Unnamed_983
Genes (29): ADPRM, BFAR, BMAL1, CENPE, E2F3, FAABTP, FN1, GALNT10, GGA2, GIMAP1, HES1, HOPX, NHSL3, OGFRL1, PARP1, PCDH17, RAD51, RIOK1, SACK1G, SLC43A3, SLC4A4, STPG4, TCF4, TEX30, TIA1, TMEM88, TRAF3IP3, UBA2, ZNF284

Column: 1476-4598-12-70-S6.xlsx-c2_all_v3_1_symbols_7ARACNE_FAe-Unnamed_984
Genes (26): ABO, AGTR1, ARPC2, E2F6, FBXO2, FBXO31, FOXE1, GPSM3, GRIA4, HEPACAM, INTS8, KAT7, KIT, NRXN1, PA2G4, PRDX1, PRODH, RABGGTB, RGS16, RNF38, RTF2, SCIN, SEC23IP, SFXN1, TAFA4, TLX3

Column: 1476-4598-12-70-S6.xlsx-c2_all_v3_1_symbols_7ARACNE_FAe-Unnamed_985
Genes (27): ANKZF1, CBLN4, COQ7, COX7A2L, DAGLB, ENTPD7, IQSEC1, ITGB6, KHK, LTBP1, MATK, NMI, PDZRN3, PSMC1, RASA1, RBKS, RSPO1, SEMA7A, SHISA8, SLC27A2, SSH1, ST3GAL4, TSEN15, TUBB3, UGP2, ZEB2, ZIC1

Column: 1476-4598-12-70-S6.xlsx-c2_all_v3_1_symbols_7ARACNE_FAe-Unnamed_986
Genes (28): ANKRD20A1, ARHGEF39, ASPRV1, BCL7A, BIK, CAMK2A, CYP2F1, DNAJB2, GIMAP6, GNA13, GNL3L, HERC2, HNF1A, HRK, IRX2, KLF9, LAT2, LBR, NEK7, NUBP2, PCK2, PEX5, POLR3C, PTCHD1, RLIG1, SLC7A11, TIGD5, USP14

Column: 1476-4598-12-70-S6.xlsx-c2_all_v3_1_symbols_7ARACNE_FAe-Unnamed_987
Genes (29): AIFM1, CAMKK1, CDH12, CEP135, COPA, DDX6, DNAAF19, DTNB, E2F2, FAM91A1, GAS7, GLRX3, HPSE2, IRAK4, LRRC25, MED16, MYH3, NOG, PAX3, PEA15, PPIA, PRKACA, SGPP2, SH3KBP1, TIA1, TIMM9, TNF, VWCE, ZFAND6

Column: 1476-4598-12-70-S6.xlsx-c2_all_v3_1_symbols_7ARACNE_FAe-Unnamed_988
Genes (29): ABHD8, ALKBH7, ANKRD13C, CNP, COL4A3, CPED1, DCXR, E2F8, EXTL2, FKBP4, GDPD1, GRAMD4, HAT1, HIC1, IL7, KIAA1143, KNTC1, LXN, MAP3K11, NOAZFP, PIH1D2, PSRC1, RANBP3, RILPL1, SMPD2, SOX9, TIMCC, TMEM140, TPR

Column: 1476-4598-12-70-S6.xlsx-c2_all_v3_1_symbols_7ARACNE_FAe-Unnamed_989
Genes (28): ACP5, CD207, CEP97, COL25A1, DCAF4, DNAAF9, DUT, EN2, FBXO36, FNBP1, GLIPR2, HSD17B4, ITGB3BP, KCTD13, KHDC4, KRABD3, LRP10, MAP4K1, MAT2B, MZT1, NUAK2, PDCD5, PDX1, PLXDC2, RASA4, SMYD2, TLE5, TMEM163

Column: 1476-4598-12-70-S6.xlsx-c2_all_v3_1_symbols_7ARACNE_FAe-Unnamed_990
Genes (28): ABCA5, ANP32B, CXADR, DKK1, DNAJC24, FBXO41, GAD2, HLA-DPB1, HSD17B4, IMPACT, LACC1, LETMD1, MAST3, MFAP4, MLF2, MRPL50, NOG, NRDC, RAPGEF2, RGS8, SLAMF8, SLC17A5, SLC37A4, SPATA3, TCEA3, TSN, XPNPEP1, ZNF335

Column: 1476-4598-12-70-S6.xlsx-c2_all_v3_1_symbols_7ARACNE_FAe-Unnamed_991
Genes (28): ALPP, ANKRD18A, AP3B2, BPNT2, CD274, CH25H, CORT, CROT, DCLRE1B, EGR4, EPHB3, FASN, FLRT2, IRF2, LAD1, MSI1, NSUN4, PIF1, PIGB, PRPF40A, PTP4A2, RCL1, REPS1, RIMKLA, SF1, TSEN15, TWSG1, UQCC3

Column: 1476-4598-12-70-S6.xlsx-c2_all_v3_1_symbols_7ARACNE_FAe-Unnamed_992
Genes (28): ALPG, AP2M1, ARHGEF39, CABP1, CCDC142, CDC42EP3, DPAGT1, EXOC7, HEY1, KCNK6, KNL1, LGALS7, MBD1, MDM2, NPHP4, REEP4, RIDA, RUVBL1, ST8SIA5, STC2, STK11, TICRR, TRAK2, TUBB3, UBXN4, VPS36, WARS1, ZC2HC1C

Column: 1476-4598-12-70-S6.xlsx-c2_all_v3_1_symbols_7ARACNE_FAe-Unnamed_993
Genes (27): AGAP1, CD47, CHST7, EEF1AKMT2, FDX1, GARRE1, GRPEL1, H4C14, HAUS4, HNF1B, HOXA4, LOXL2, LOXL3, LPGAT1, MAPK14, MLC1, OTUD6B, PIF1, PURB, PZP, SCARB2, SKP2, SLC1A4, SPP2, STAT6, TTK, ZPR1

Column: 1476-4598-12-70-S6.xlsx-c2_all_v3_1_symbols_7ARACNE_FAe-Unnamed_994
Genes (28): ACOT7, ANKLE2, ATAD2, CASP9, CLCN5, ELAC2, EMX1, GABRB1, GAR1, HSPA4, KCNK4, LRRC8A, M1AP, MAP4K1, MICU1, MRM2, NADK, NCKAP1, NFKB1, PDRG1, PREX1, PSENEN, SETDB1, TCEAL1, UGT1A1, VDAC2, ZNF561, ZWILCH

Column: 1476-4598-12-70-S6.xlsx-c2_all_v3_1_symbols_7ARACNE_FAe-Unnamed_995
Genes (28): ACBD6, AKIRIN2, AQP1, BMP7, CHST8, DNAJC14, FKBP5, GNG11, HMGA2, IRF2, KCNK12, LIN9, MMEL1, MTCL2, NUP54, PDGFC, POP4, PPARG, RBM44, RBX1, RPL5, TAGLN, TET2, TMEM150A, TMEM41B, TRMT61B, TUBB4B, USP3

Column: 1476-4598-12-70-S6.xlsx-c2_all_v3_1_symbols_7ARACNE_FAe-Unnamed_996
Genes (27): CA12, CALM1, CD24, CD8A, DNAJC9, FBL, FGF13, GSX2, H4C9, HEATR1, MT2A, MYOM1, NPM3, RAMP1, RIPOR2, ROCK2, RUSC1, SCN4B, SKAP1, SLC30A5, SLCO2B1, SRSF3, SSTR1, TCTN3, TRDMT1, UBE2M, USH1C

Column: 1476-4598-12-70-S6.xlsx-c2_all_v3_1_symbols_7ARACNE_FAe-Unnamed_997
Genes (28): ASB1, CCDC160, CFAP43, DUSP2, FAM114A2, FAM24B, FGF10, FOXF2, HBEGF, KHDRBS1, LY6D, MLXIPL, NGRN, NMB, NUP88, PCSK2, PLAGL2, PUS7, RAG1, RBL1, RGS4, RIDA, SFT2D3, TBC1D9, UCP2, VLDLR, YEATS4, ZNF35

Column: 1476-4598-12-70-S6.xlsx-c2_all_v3_1_symbols_7ARACNE_FAe-Unnamed_998
Genes (27): ACP1, ACSL4, CD34, CSRP2, CTSL, DCLRE1C, DHRS3, GAPVD1, GBP5, KLF17, KPNA2, LPAR6, LRRTM1, LYG2, ME1, MYT1L, NIPSNAP1, OR2A4, PRMT2, PTBP3, PUS7, RBP4, RPS15, SIRAL2, TMEM71, UPB1, VTN

Column: 1476-4598-12-70-S6.xlsx-c2_all_v3_1_symbols_7ARACNE_FAe-Unnamed_999
Genes (28): AKAP19, BARD1, CAST, CFAP299, CYRIA, DMRT3, ELF4, FERMT3, GMPR, IDH3A, KCNAB3, LRP3, LRRC23, MINDY1, MT3, NDUFV2, NFATC3, NUDCD1, PABIR2, PRCP, R3HDM4, RHOBTB3, RNF149, SP100, THAP12, TOR1A, ULBP2, ZNF184

Column: 1476-4598-12-70-S6.xlsx-c2_all_v3_1_symbols_7ARACNE_FAe-Unnamed_1000
Genes (25): ADAMTS15, C11orf52, CD55, DUSP12, FZD2, KIN, LGALS9, LRP4, LRRC56, MEIS1, MOB4, OIP5, PACC1, PER1, PGD, PLA2G15, PSMC1, PTPRE, RBM7, SHOX2, SHROOM2, SLC36A1, TNFAIP3, TTC32, ZNF217

Column: 1476-4598-12-70-S6.xlsx-c2_all_v3_1_symbols_7ARACNE_FAe-Unnamed_1001
Genes (26): ADRA1B, ATF3, BCAS2, CAB39, CDYL, ERBB2, GALNT2, GAS1, IMMP2L, KY, MALL, MAN1C1, MPDU1, NDUFB10, POLR2D, PROM1, PSMB4, PTPRR, RBKS, SAMD4B, SAPCD1, TBCE, TGFBR2, URI1, VCAM1, ZFYVE28

Column: 1476-4598-12-70-S6.xlsx-c2_all_v3_1_symbols_7ARACNE_FAe-Unnamed_1002
Genes (26): ABCD4, ATL2, B3GNT5, BTBD7, CEP192, DSC2, ENTPD5, FER, GNL3, GOLGA4, KCNA4, KIF18B, MACROH2A2, PAGR1, PLIN3, POR, PPIL2, PTMA, PTPN6, RGMB, SLITRK3, SNX1, STX10, SUGCT, TMEM191B, TMEM26

Column: 1476-4598-12-70-S6.xlsx-c2_all_v3_1_symbols_7ARACNE_FAe-Unnamed_1003
Genes (26): ALDH3A2, BDKRB2, COQ8A, CP, ELOA, FA2H, FSCN1, GLRA3, GNE, GPR171, GTF2F2, H3C6, HOOK2, KNL1, MAD2L2, MAP4K3, NOAZFP, PHLDB1, PRMT2IP, PSMC6, SYT7, TIMM17A, TMEM86B, TTYH2, VWC2, ZNF850

Column: 1476-4598-12-70-S6.xlsx-c2_all_v3_1_symbols_7ARACNE_FAe-Unnamed_1004
Genes (27): AHR, CENPH, EGFL7, ERBIN, FBXL5, FKBP5, GPR26, GPR75, HGSNAT, KCNS2, LDHA, LGMN, NIFK, NRP2, ONECUT2, PNN, PTGES3, PVALB, RBL2, RBPJ, SLC38A5, STUB1, TCF3, TPM3, TRIM2, UBAP2, ZBTB48

Column: 1476-4598-12-70-S6.xlsx-c2_all_v3_1_symbols_7ARACNE_FAe-Unnamed_1005
Genes (27): C2orf42, CA4, DIS3L, EEIG2, FTH1, GSTA3, GSTT2, LDHA, MRPL19, MTHFD2, MYCBP, MYNN, NCAM2, NEB, NTN4, PCDHB16, PITX3, PLLP, SLC4A2, SOX14, SRSF8, STMN2, TAF11, TCTN2, TRA2A, TSTD2, VPS72

Column: 1476-4598-12-70-S6.xlsx-c2_all_v3_1_symbols_7ARACNE_FAe-Unnamed_1006
Genes (28): ALOX15, AMD1, BNC1, BTG2, CCNH, CD52, CYP1A1, DRD5, F10, GANC, GFI1, NCAN, NCOA4, NR2F2, PABPN1, PAIP2B, PIGQ, PRDM8, RPRM, RPS29, SLC7A1, SNRPD3, STN1, TMEFF1, UBE2T, UBXN4, YBX1, ZKSCAN7

Column: 1476-4598-12-70-S6.xlsx-c2_all_v3_1_symbols_7ARACNE_FAe-Unnamed_1007
Genes (28): ATF4, ATP6V1H, BMI1, CCDC148, CYP26B1, EFCAB11, FOXE1, GRIA3, HK2, HSD11B1L, IFNGR1, KDELR3, KLK5, MMP2, NADK, NMI, OMG, P4HA2, PCNX3, PDE10A, POLR1D, PSME3IP1, RAD51, SLC49A4, SSBP4, STC2, UBE3A, UROD

Column: 1476-4598-12-70-S6.xlsx-c2_all_v3_1_symbols_7ARACNE_FAe-Unnamed_1008
Genes (28): ACYP2, ADAMDEC1, ARK2N, ASCC3, ASH1L, CD302, CNOT1, ELOVL5, ERI2, EXOC6B, FGF11, GTSE1, HACD4, HOXD10, HS3ST3B1, IPO7, ITPR2, MKX, MTFMT, PAICS, PCLAF, PTPRO, RBM4B, SDS, SHISAL2A, SIRT7, UBXN8, UST

Column: 1476-4598-12-70-S6.xlsx-c2_all_v3_1_symbols_7ARACNE_FAe-Unnamed_1009
Genes (28): ACAN, ADORA2B, ANAPC16, CSF2RB, DARS1, DQX1, EARS2, FBN2, GEMIN2, GUCY2D, HAGH, INPP5A, LGALS3, LLPH, LY96, MOCOS, NINJ1, PDLIM7, PITX3, PRR5L, RBMS1, RCC1, RNASEH2B, SF3B3, SOX6, SRP72, TONSL, TRA2A

Column: 1476-4598-12-70-S6.xlsx-c2_all_v3_1_symbols_7ARACNE_FAe-Unnamed_1010
Genes (26): ATL1, ATP5F1B, CMTM1, EEF2, FOXO3, GCG, INSIG2, ISOC1, MAP3K3, ME2, MON2, NEUROG2, NF2, NFATC2, NOL12, NT5E, PAK1IP1, PCID2, RHOD, RNPEPL1, RSPRY1, SHISA9, TRABD2A, TRIM36, UBXN2B, YEATS4

Column: 1476-4598-12-70-S6.xlsx-c2_all_v3_1_symbols_7ARACNE_FAe-Unnamed_1011
Genes (28): ANXA3, ARID5B, BLOC1S5, C1orf21, CLINT1, CMTM4, CRADD, FXN, GABRA2, GEN1, GINS1, IFIT3, IGF1R, JPT1, NOC4L, PCGF2, PDE11A, PPP1R1B, RNF103, RWDD1, SLC28A1, SMARCAD1, ST6GALNAC5, TRHDE, TRIM29, UNC5B, VARS1, ZWINT

Column: 1476-4598-12-70-S6.xlsx-c2_all_v3_1_symbols_7ARACNE_FAe-Unnamed_1012
Genes (28): ADGRA3, ASB2, CACNB2, CALCR, CDC40, CDH1, CNTNAP5, DDX18, GTF2H4, IRS1, KRCC1, LGR5, LRRC56, MTHFD1, NPAT, OPA1, PHF14, POLR1C, PPARD, SASH3, SH3BP5, SPIN1, SYP, TUBGCP3, ZBTB16, ZNF106, ZNF785, ZSWIM2

Column: 1476-4598-12-70-S6.xlsx-c2_all_v3_1_symbols_7ARACNE_FAe-Unnamed_1013
Genes (27): AIMP2, ARAP1, CCNDBP1, CDC40, COL5A2, DACH2, EXOSC9, FAM217B, HBA1, KPNA3, LAMP5, LPIN1, MAGOHB, MMP23B, NEURL3, NISCH, NSA2, PML, POGLUT2, PPP1CB, PTPRH, RALGPS1, SIX1, SREBF1, SSBP1, UBE2N, ZBTB48

Column: 1476-4598-12-70-S6.xlsx-c2_all_v3_1_symbols_7ARACNE_FAe-Unnamed_1014
Genes (27): ALMS1, ANKRD9, ATP5PD, C1orf56, CATSPERT, DLX5, GALNT18, GAPVD1, GSTM3, INHBB, KRR1, LGALS3, LYG1, MEN1, NABP1, PISD, PLXNC1, PPP1R12C, RAB40C, RPP30, SNU13, SP6, SWAP70, TTC3, UBE2L3, USP47, ZC3H4

Column: 1476-4598-12-70-S6.xlsx-c2_all_v3_1_symbols_7ARACNE_FAe-Unnamed_1015
Genes (27): ABCA2, AFF3, ALDOA, ANKMY1, CACNA1D, CDC7, COL1A1, CPNE7, ISG20L2, MAP3K1, MRPL28, NCBP1, NPIPB3, NTNG2, PRKAB1, RAPH1, RBM34, RNF128, SIM2, TCERG1L, THY1, TPX2, TXN, WDR41, WNT16, ZDHHC20, ZNF175

Column: 1476-4598-12-70-S6.xlsx-c2_all_v3_1_symbols_7ARACNE_FAe-Unnamed_1016
Genes (25): APOA1, C1QL3, CADPS, CNDP2, CREG2, CRYGC, DDX59, DYNLL1, EFHB, GLS2, GMFB, HELZ2, HOXD8, INTS10, INTS7, LMNA, NRGN, PSMG1, PTP4A2, SEH1L, SERPINE2, SULT2B1, TEDC1, TELO2, XIAP

Column: 1476-4598-12-70-S6.xlsx-c2_all_v3_1_symbols_7ARACNE_FAe-Unnamed_1017
Genes (27): BZW1, C2CD4A, CAMK2A, CAST, CFAP74, CHCHD7, CLDN23, CREBZF, CRYGB, DIP2A, FBLN7, GNAL, GPAM, HMGXB4, LIN54, LMO4, MS4A10, MTLN, NARS2, NKX2-8, NRG2, PLD2, POFUT3, RAD1, THADA, URM1, USP10

Column: 1476-4598-12-70-S6.xlsx-c2_all_v3_1_symbols_7ARACNE_FAe-Unnamed_1018
Genes (26): ACADL, ADAMTS18, ANXA11, ATF3, C9orf40, CLCC1, CSF1, FADS1, GATA2, GTF2B, HOXC9, HOXD3, LYPLA2, METTL6, PFDN1, PREB, RAP2B, SKI, SOX13, SPTLC2, STK10, TCEANC2, TFAM, TOPBP1, TRIM47, TTPA

Column: 1476-4598-12-70-S6.xlsx-c2_all_v3_1_symbols_7ARACNE_FAe-Unnamed_1019
Genes (26): ANKRD44, BAG3, CAPZA1, CDX1, COX20, EPB41L2, FARP1, FGFR4, GPX1, HDAC3, HMGB2, INSYN1, KLF4, NR4A3, NUDT1, PAX8, PIAS2, PKN3, PLEKHG6, PSMB11, RNF128, RPS21, SEZ6L, SLFN12L, TNP1, YWHAE

Column: 1476-4598-12-70-S6.xlsx-c2_all_v3_1_symbols_7ARACNE_FAe-Unnamed_1020
Genes (27): ABCA13, ACTB, AQP5, BHMT, BRCA1, C2orf76, CKS1B, DDAH1, EGR4, FBN2, FEV, FGF13, FYN, GPATCH8, IL1RAP, MLLT3, NPM3, PLEKHF1, PTOV1, RASA3, RBL1, RIPPLY3, RP9, STXBP3, TAP1, TK1, TMEM109

Column: 1476-4598-12-70-S6.xlsx-c2_all_v3_1_symbols_7ARACNE_FAe-Unnamed_1021
Genes (27): AKIRIN2, B3GALT4, BARX2, CFAP65, CLCN5, CLTB, CNKSR2, DDX60L, DHX9, DIPK2A, EPB41, GLYAT, H2AZ2, LASP1, LRCH3, MGME1, MKKS, ORC2, PIGP, RSAD2, SMAD2, SYT2, TFCP2L1, TPP1, UCHL5, VPS37B, VSX1

Column: 1476-4598-12-70-S6.xlsx-c2_all_v3_1_symbols_7ARACNE_FAe-Unnamed_1022
Genes (27): ANK1, BIN1, CARHSP1, CD59, CDC40, CDIPT, CDX2, CLIC2, COMP, IGSF8, IHH, ISCU, MAP3K2, MAPT, MTHFD1, MTRFR, NAP1L1, PLXNC1, RNASEH2A, RPL39L, RREB1, SGCD, SHISA9, SLC30A3, SMS, SP100, SPI1
